Source: Rummagene, which extracts columns of genes from supplementary tables. Genes are given as human symbols even where the study used another organism, and not in the table's order.

Genes (9): ARFGEF2 CDC27 KLHL2 SLC2A3 STT3A TRAM1 TRAM2 WASF3 WDR1
Column: 40104_2024_1008_MOESM4_ESM.xlsx-Common_element_EXCL_OF-EVS-Unnamed_25

Genes (83): ACTN1 ACTN4 AGFG1 AHNAK BAG6 BCL9L CALU CCNI CD276 CFL2 CHAMP1 CNNM2 CNOT1 COL1A1 DDR2 DDX5 DDX6 EEF1G EHBP1 EID3 EMP1 ENDOD1 ENTPD7 EPB41L1 FBXO34 FN1 FOSL2 FREM2 GNB1 GOPC GREM1 HEXIM1 HLA-A HYLS1 IFNLR1 ITGB5 ITPRIPL2 LAMA4 MAP1B MAPK14 MATCAP1 MAVS MSH6 MYADM MYLK NXF1 PAK2 PAPSS2 PATL1 PCSK7 PITPNM2 PLA2G12A PPP1R9A PRDX1 PRKAG2 PRSS23 PSMA6 PTK2 PUM2 PWWP2A PYROXD1 RNF19A SAT1 SERBP1 SLC25A3 SLC31A1 SLC4A7 SPRED2 SRGAP1 SUSD6 SYNJ2 TEX10 TGOLN2 TPM3 TRIM59 TRIP12 TRPC4AP TWIST2 VCL VCPIP1 ZBED1 ZNFX1 ZYX
Column: 40104_2024_1008_MOESM4_ESM.xlsx-Common_element_EXCL_OF-EVS-Unnamed_26

Genes (41): ACADSB AFF4 ARID1A BICD2 BMP2 CHD9 CLIC5 COLEC10 CRCP CSTF1 CTPS2 ENTHD1 ETV1 FEN1 FOXE1 GBP6 IRAK4 KIAA0408 KLF12 LYN MAOB MBNL1 NELFE PDGFRA PLSCR1 POTEM RBM27 RTTN SEMA3D SLFN12L SMYD2 SREK1IP1 TFAP2A TOMM20 UBE2D4 UBXN2B VPS52 ZNF12 ZNF256 ZNF264 ZNF326
Column: 40104_2024_1008_MOESM4_ESM.xlsx-Common_element_EXCL_OF-EVS-Unnamed_28

Genes (309): ACIN1 ACTA2 ADARB1 ADD1 AHNAK AMDHD2 ANKRD17 ANO9 APPL1 ARL5B ARL8A ATF7IP ATP2A2 BBX BCAS4 BCL10 BCL11A BCL6 BCLAF1 BIRC3 BLM BNC1 BNIP3L BRD7 C1orf35 C1orf50 C2orf69 CA2 CALM2 CBS CCDC137 CCDC80 CCNT1 CD44 CDK6 CELF1 CEP135 CEP250 CHD2 CHI3L2 CHLSN CLTC CNOT8 COL12A1 COL6A3 CPEB4 CREB1 CSDE1 CYSTM1 DAG1 DAZAP1 DBNL DCTD DCTN2 DDB1 DHX32 DHX35 DISP3 DMKN DOP1A DSP DTX3L DUS1L DYNLL2 DZIP3 EBF3 EEF2 EFR3B EIF4A1 EIF4G3 EIF5 EN2 ENG EOGT EPC2 ERBIN ETS2 ETV3 EXT2 FAM13B FAM168B FAM199X FAM217B FARSA FASN FASTKD5 FBN1 FBXL5 FBXO33 FEM1B FEM1C FER FHIP2A FLNB FN1 FRYL GNAI3 GNG2 GOLGA4 GPN2 GREB1L GRINA GSTO1 GTF2A1 GUCD1 HACD2 HADH HELLS HIVEP2 HMGXB3 HSPD1 IFNGR2 IGF1R IGFBP4 IGFBP7 IHO1 INHBA INO80D INPP5E INPPL1 INSIG1 IPO5 IRS1 ITGB8 JAG1 KIF14 KLF9 KMT2D KNL1 KRT32 KTN1 LMAN1 LRIF1 LRP1B LRP6 LSM4 MAP3K21 MAPK1 MARCHF3 MARCKS MARF1 MATN2 MCM2 MCM4 MECOM MEF2A MIB1 MRPS2 MTCL2 MTHFD2 MTMR4 MTMR9 MUL1 MXD4 MYO19 NARS1 NCBP3 NELFCD NFATC3 NHSL2 NID2 NLGN2 NOTCH1 NOTCH2 NPDC1 NR1D2 NSD2 NUMA1 OAZ1 OSMR PAIP2 PALS1 PATZ1 PBX1 PDE5A PDE8B PER3 PGAM5 PGAP1 PIGS PKP4 PLCXD1 PLEKHG4B PMP2 POLA1 POLK POLQ PPHLN1 PPP1CC PPP1R12B PPP1R15B PPP6R3 PRDM4 PRR14L PRSS23 PSMA4 PSMB8 PSME4 PTBP3 PTEN PTGES2 PUM2 R3HCC1L RAB11FIP2 RAB27A RAB5B RAPH1 RBM12 REL RELCH REPS1 RFC3 RLF RNF4 ROBO1 RPL31 RPL6 RPLP0 RPS6KA5 RPSA RSAD1 RSRC1 RYR2 SBNO1 SCIMP SCO1 SEMA4A SENP5 SF1 SFT2D2 SH3RF3 SIGMAR1 SIK1 SKIC2 SKIDA1 SLAIN1 SLC35D1 SLC5A10 SLC9A6 SMARCD3 SNRK SNX19 SPEN SPRY1 SRP54 SSBP4 ST3GAL2 STRN4 SVBP TACC3 TAOK2 TBC1D13 TBC1D30 TESK1 TFE3 TGFBR2 THBS1 THBS2 TIMP2 TMED2 TMEM170B TMEM237 TMEM33 TNPO2 TNRC6A TNRC6B TNS1 TPD52L2 TRAM1 TRIM11 TRPM3 TSPAN3 TTLL4 TUBGCP6 TULP4 TXNIP UBAP2L UBE2K UBP1 UBR1 USP22 USP24 USP25 USP4 VCAN VEGFC WDFY1 WDFY2 WDR1 WDR6 WDR81 XPO4 YIPF5 YME1L1 ZBTB37 ZC3H6 ZCCHC2 ZKSCAN1 ZMYND8 ZNF200 ZNF23 ZNF317 ZNF451 ZNF518B ZNF608 ZNF678 ZNF704 ZSCAN20 ZUP1
Column: 40104_2024_1008_MOESM4_ESM.xlsx-Common_element_EXCL_OF-EVS-Unnamed_30

Genes (56): ABCG2 AKR7A2 ALG1 ATXN1 BRI3BP C8orf58 CALM2 CBX1 CLCN6 CREB5 CTC1 EMP2 EPB41L1 FOLR1 GNG7 H3C6 HSPD1 HTR7 IKZF2 IMPG1 MATCAP2 MESD METTL16 NDRG1 P2RX7 P2RY1 P3H4 PER1 PGPEP1 POFUT4 PRDX3 PYGO1 RBM4B RBMXL1 RFWD3 RGS5 RORA RPP25 S100A7A SSR2 TAOK1 TCIM TGFBR1 TIMELESS TOMM20 TOR1B TPM4 TTLL12 TXLNG USP48 VPS4A WASF2 ZBTB35 ZNF256 ZNF507 ZNF707
Column: 40104_2024_1008_MOESM4_ESM.xlsx-Common_element_EXCL_OF-EVS-Unnamed_32

Genes (275): ABCC10 ACO1 ACVR2B ADAMTS5 ADGRF5 AHCYL2 ANAPC16 ANKLE2 ANKRD13C ANKRD40 ANKRD52 ARFGEF2 ARFRP1 ARHGAP35 ARL10 ASH1L ATF7IP ATG9A ATMIN ATP10B BCAS4 BCL2L11 BCL6 BIRC2 BIVM-ERCC5 BRAF BTBD7 C12orf43 C21orf91 CA2 CAPZA2 CAST CBX5 CCDC136 CCDC137 CCDC47 CCDC91 CCND1 CCND2 CDC42SE1 CDC50A CDK12 CENPC CENPF CER1 CHCHD7 CHD4 CHD9 CKAP4 CLDND1 CMTM8 COPS2 CPEB3 CREBRF DARS1 DCAF7 DCP2 DCTN4 DCUN1D2 DDB2 DDOST DDX39B DDX3X DENND2C DHCR24 DNAJA2 DNAJC10 DUSP4 DYRK1A ECPAS ENPP2 EXOC8 F11R FAM168A FAM199X FAM76A FANCM FAR1 FBXL3 FBXO38 FCGRT FKBP10 FNBP4 FNDC3B FOXN2 FOXO1 FZD6 GFM1 GJD2 GLUD1 GOLGA3 GPX3 GRHL1 GRK3 GSK3B GTPBP4 HAPSTR1 HDLBP HELB HIVEP1 HNRNPA0 HSPA4L ID4 IFNAR1 IFT81 IGF2BP1 IPO5 IREB2 KAT2B KCNJ6 KIAA1671 KIF5B KLF11 KPNB1 LEF1 LENG8 LMAN1 LRPPRC LRRC42 LRRC75B LRRC8B LTBP3 LTK LYSMD1 LZIC MACF1 MACROH2A2 MAP1B MAP2 MAP3K4 MBNL1 MCM7 MDM2 MDN1 MED28 MEN1 MIA3 MINDY2 MLXIP MRTFB MTDH MTURN MZT1 N4BP2 NAE1 NBEAL1 NBN NECTIN3 NEK2 NFKBIZ NGRN NKIRAS1 NME1 NOL6 NPRL3 NR6A1 NRBP1 NVL OLR1 OXR1 PABPC1 PALLD PANX1 PEX26 PILRB PLEKHA1 POLA2 PRDM2 PRKDC PRNP PSMG2 PTCD3 PTHLH PTP4A1 PTP4A2 PUM1 PYGL RAB10 RACK1 RAD51AP1 RALA RALGAPA2 RBFA RCC1 RHOC RNASEH2C RNF213 RO60 RORB RPAIN RPL24 RPL38 RPS6KB1 SCAF11 SCMH1 SDC1 SEMA6A SENP6 SEPTIN9 SESN3 SFXN1 SLAIN1 SLC67A2 SLC6A8 SLC9A7 SLIT2 SMC2 SMCO4 SPINK1 SPMIP2 SPRED1 SRRM2 SS18 STK24 SYNE2 SYNRG SYT16 TAF1D TBL1XR1 TCF7 TENM3 TIGAR TIMM21 TIMM22 TJP2 TMEM167A TMEM248 TMOD1 TNKS TOP2A TPM3 TRAPPC8 TRIO TSLIG1 TUBGCP3 TXLNA UBE2A UBQLN2 UBR4 UBTD2 UHMK1 UNC13A USP12 USP15 USP25 USP42 VDAC1 VIL1 VMP1 VPS13A VPS13D VPS26C VPS54 VTA1 WRNIP1 ZBTB6 ZBTB7A ZC3H18 ZFHX3 ZNF148 ZNF24 ZNF267 ZNF275 ZNF280B ZNF33A ZNF398 ZNF493 ZNF551 ZNF561 ZNF711 ZNF736 ZNF776 ZNF791 ZNF91 ZNFX1
Column: 40104_2024_1008_MOESM4_ESM.xlsx-Common_element_EXCL_OF-EVS-Unnamed_34

Genes (138): ADO AEBP2 AKAP11 AMMECR1L ANKRD11 ANKRD17 AP1G1 AP3M1 APP ARAP2 ARID1A ATG4D ATM ATP5F1B ATXN1 BCL2L11 BCL9 BICD2 BIRC5 BLOC1S6 BTG2 CADM1 CBFA2T2 CCNF CD46 CD81 CDKN1A CERS2 CLIC4 CMTM6 CNEP1R1 DAZAP2 DCTD DDIT4 DIDO1 DIMT1 DUSP1 DYRK2 EIF4G2 EZH2 FBXW7 FGF2 FMR1 FRMD6 FZD6 GFPT2 GNB1 HNRNPAB HNRNPF HOXA9 HSPA13 INA INO80D ITPRID2 JUN KDM6B KPNA2 LBR LCOR LIFR LIN7C LMNB1 LYSMD3 LZIC MAML3 MBNL1 MCL1 MLEC MNX1 MOB4 MORC3 MRGBP MYO9A NAA30 NAP1L1 NEK7 NFE2L2 NR2F2 NUFIP2 NUP42 OBI1 OTUD4 PAFAH1B1 PANK1 PHF3 PIK3C2B PIP5K1C PLAG1 PLEKHA1 POU2F1 PPP1CC PPP4R1 PURB QSER1 RAB11FIP1 RAB33B RAB8B RAC1 RANBP9 RAP2C REL RIOK2 RNF213 RNF44 RORA SGPL1 SLC38A2 SLC7A2 SMARCD1 SPATA2 STAMBP STMN1 SUB1 TCIM TFAP4 TGFBR3 TMED5 TMEM170B TMTC3 TNFAIP1 TNPO1 TRIB1 TSPAN12 UBE2A UBE2D3 VEGFA WNK1 XPO7 ZBTB21 ZBTB7A ZC3H11A ZCCHC2 ZFP36L2 ZFX ZNF100 ZNF207 ZNF792 ZNF800
Column: 40104_2024_1008_MOESM4_ESM.xlsx-Common_element_EXCL_UF-EVS-Unnamed_1

Genes (658): AASDHPPT ABCC5 ABHD10 ABT1 ACP2 ACSL4 ACTN4 ACYP1 ADGRL2 ADIPOR2 ADM ADNP ADRB1 ADSS2 AGFG1 AGGF1 AKT3 ANKRD42 ANLN ANO6 ANP32E AP1S2 APH1A APLP2 APOOL APPBP2 ARF6 ARHGAP17 ARHGAP5 ARHGEF11 ARRDC4 ASCC3 ATF7IP ATL2 ATP11A ATP1B1 ATP2B1 ATP5F1A ATP5MC3 ATP6AP2 ATP6V1A AVPI1 B3GALNT2 B4GALT6 BACH1 BBX BCL11B BCOR BICC1 BICRA BMAL2 BMP2K BTBD3 BUB3 C19orf12 C21orf91 C3orf38 C5orf15 C8orf76 CAAP1 CAB39 CALM2 CAMSAP1 CAMSAP2 CBFB CBX2 CBX5 CCNC CCND2 CCNI CCNY CCT5 CD2AP CD38 CD44 CD47 CDC14B CDC42SE2 CDH2 CDK1 CDK17 CDK2AP1 CDK6 CDK8 CEBPA CELF2 CENPQ CEP350 CEP43 CFAP263 CFL2 CGGBP1 CHD1 CHD4 CHD7 CHEK1 CHML CHRAC1 CHSY1 CIAO2A CIC CKAP2 CLDND1 CLIP1 CLSPN CLTC CNOT6 COL12A1 COL5A2 COPS8 CPEB2 CPEB3 CPNE8 CPSF2 CPSF6 CREBL2 CREBZF CSDE1 CSF1 CSNK1A1 CSNK1D CSRP2 CUL4B CYB561D2 CYP1B1 CYP51A1 DCAF7 DCBLD2 DCLRE1B DCP2 DCUN1D1 DCUN1D3 DDX17 DDX3X DEGS1 DERL2 DHX15 DIP2B DIPK1B DLX1 DNAJC7 DPH3 DR1 DSC2 DST DSTYK EDEM1 EDEM3 EEF2 EFCAB14 EFHD1 EIF2S3 EIF3L EIF5 ELK3 EN2 ENPP2 EPC1 ERO1A ERO1B ETNK1 EVI5 EXOC8 EXPH5 EXTL3 EYA4 FAABTP FAM110C FAM117B FAM222B FAM78A FAM8A1 FAS FAT4 FBN1 FBXL3 FBXL5 FBXO30 FEM1C FGF1 FHL1 FKBP8 FLVCR1 FMN2 FNIP1 FOXF1 FXR2 FYN FZR1 G3BP2 GAN GAS1 GCH1 GCLM GCN1 GCNT1 GDE1 GFPT1 GMPS GNB4 GNG12 GNG2 GOLGA8A GPCPD1 GPD2 GPRC5A GREB1L GRPEL2 GSKIP GTF2E1 GTF2E2 H2AZ2 H2BC21 H4C3 HABP4 HBP1 HDAC2 HDIP1 HECTD2 HEG1 HELLS HEXIM1 HIF1AN HIPK1 HIPK3 HIVEP3 HMGB2 HMGXB4 HNRNPA0 HNRNPA2B1 HNRNPDL HNRNPU HNRNPUL1 HOXA10 HPRT1 HSP90AB1 HSPA1A ID4 IFFO2 IFITM3 IFNGR2 IGF1R IGF2 IGF2R IMPA1 INTS14 IREB2 ITGAV ITGB8 ITM2C JMJD1C KANSL1 KBTBD2 KCTD10 KCTD2 KHDRBS1 KHNYN KIAA0319L KIF13A KIF5B KL KLC1 KLF3 KMT2E KPNA6 KRT10 LCOR LIG4 LMNB2 LONRF2 LONRF3 LPGAT1 LRIF1 LRP12 LRRC58 LSM14A MAD2L1 MAGI1 MAK16 MANF MAP1B MAP3K13 MAP3K2 MAP3K21 MAP3K7 MAP3K9 MAP7D1 MAP7D3 MAPK1 MAPK6 MASTL MAT2B MATR3 MBD1 MBD2 MCC MED13 MED17 MED6 MEF2A MEIOC METAP2 METTL14 METTL3 MEX3B MEX3C MGAT4A MGAT5 MIGA1 MKI67 MMGT1 MOB1B MOB3C MORF4L2 MPHOSPH8 MPRIP MRPL35 MRPS12 MRTFB MSI2 MSMO1 MSN MT-ND3 MT-ND4 MTCL3 MTF2 MTHFD2 MTMR4 MTMR7 MYH6 MYO1B MYO5A N4BP2L2 NARS1 NCBP2 NDEL1 NDFIP1 NDUFA2 NEK4 NETO2 NHLRC2 NIP7 NISCH NKRF NKX6-1 NOTCH2 NPC1L1 NPTX1 NR1D2 NR3C1 NRAS NRP1 NSD1 NSMCE3 NUCKS1 NUDT19 NUP205 NUP62 OPN3 OSBPL9 OSGIN2 OTUD3 OTULIN OVGP1 PABPN1 PAIP2 PALS1 PANK3 PAPPA PAQR7 PATL1 PCBP1 PCDH7 PCGF5 PCNX2 PDCD4 PDE4D PDE7A PDIA6 PDXDC1 PEBP1 PEG10 PFN2 PGM2 PGRMC2 PHACTR2 PHF13 PHF20 PHIP PIKFYVE PKIA PLA2R1 PLAGL2 PLEKHA8 PMF1 PNLIPRP2 POFUT4 POGK POLR1E POLR3K POM121 POMP POMT1 PPM1A PPP1R12A PPP2R5A PPTC7 PRC1 PRDM2 PRELID3B PREPL PRICKLE1 PRRC1 PSAP PSMB1 PSMB2 PTGFRN PTPN1 PTPN22 PTPN4 PTPN9 PTX3 PUM1 PURA PYGO2 RAB14 RAB1A RAD23B RALBP1 RAP2B RAPGEF6 RAPH1 RARS1 RASSF9 RBBP7 RBL1 RBL2 RBM22 RBM25 RC3H2 RCN2 REEP3 RESF1 REV3L RFC1 RGL1 RGMB RHOA RHOB RIC1 RIPK4 RNASE1 RNASE4 RNASEH2B RNF11 RNF19A RNF216 RNF41 RPL15 RPL17 RPL23 RPL3 RPRD1A RPS20 RRN3 RUNX1 SACS SAMD8 SC5D SCAI SCAMP1 SCFD2 SEC23A SEC24A SECISBP2L SENP6 SEPTIN7 SERINC1 SESN2 SETD7 SETX SF3B3 SFPQ SKIDA1 SKIL SKOR1 SKP2 SLC16A1 SLC1A1 SLC1A5 SLC20A2 SLC22A23 SLC25A3 SLC30A7 SLC39A10 SLC4A4 SLC71A1 SLC71A2 SLC7A11 SMAD2 SMAD9 SMC3 SMIM13 SNN SNTB2 SNX31 SOD1 SOX11 SP1 SP9 SPG11 SPOP SPPL2A SQSTM1 SRSF10 SSH2 SSX2IP STAG2 STARD4 STC2 STK4 STMP1 STRN3 STX3 SURF4 SUV39H2 SYNCRIP SYPL1 TADA2B TANK TAOK1 TAPBP TBC1D24 TBL1XR1 TCAF1 TCF19 TCP11L2 TENM3 TENT5A TEP1 TET3 TFB2M THAP2 THBS1 THUMPD3 TIMM8A TIMP3 TJP1 TM9SF3 TMBIM6 TMED7 TMED7-TICAM2 TMEM161B TMEM167A TMEM179B TMEM181 TMEM201 TMEM65 TMEM87A TMPO TNFRSF21 TNKS TNKS2 TNRC6A TNRC6B TNRC6C TPD52 TPI1 TRIAP1 TRIM25 TRIM37 TRIM71 TRIQK TSHZ2 TSPAN3 TSPYL1 TSPYL4 TST TTYH3 TUBA1C TULP4 TUSC2 TXNDC16 TXNIP UBE2D1 UBE2D2 UBE2E2 UBE2N UBE2Z UBE3C UBTD2 UGCG UHMK1 URB2 URI1 USH2A USP22 USP37 USP46 USP47 USP9X VAMP3 VANGL1 VAT1 VCAN VCL WAC WDR3 WEE1 WTAP XRCC5 YAP1 YOD1 YTHDC1 ZBED4 ZBTB1 ZBTB10 ZBTB34 ZBTB4 ZBTB43 ZBTB8A ZC3H4 ZC3H6 ZCCHC14 ZDHHC4 ZFHX4 ZFP41 ZFP64 ZFP82 ZFP91 ZIC5 ZMAT3 ZMYM2 ZNF146 ZNF197 ZNF217 ZNF24 ZNF260 ZNF264 ZNF283 ZNF292 ZNF367 ZNF430 ZNF451 ZNF585A ZNF618 ZNF649 ZNF655 ZNF664 ZNF678 ZNF714 ZNF740 ZNF746 ZNF778 ZNF850 ZSCAN22 ZSCAN9 ZSWIM6
Column: 40104_2024_1008_MOESM4_ESM.xlsx-Common_element_EXCL_UF-EVS-Unnamed_2

Genes (94): ABCB5 ABCC4 ABI2 ADAMTS5 AKT1 ANKRD46 ANKRD49 ARK2N ARL5C ARPP19 BCAR1 BCL2L11 BLOC1S6 BRI3BP BTF3L4 CACUL1 CCN6 CDK6 CIAPIN1 CLIC5 COPS8 CREB5 CREBL2 CRISPLD2 DCC DFFA DNAJB4 DUOX2 ECHDC3 EPB41L4B ESF1 EXOC2 FOXP1 FRK FZD1 GRB2 HNRNPA3 IRS1 KIAA1549L KLHL25 KLHL28 L2HGDH MAST3 MCRIP2 MYB NPTX1 NRBF2 NUS1 ODF2L PAFAH1B1 PDE4D PDGFRA PDIA6 PDK1 PEG10 PLGRKT PLXNC1 POU5F1B PPP1R3B PRKX PRPF40A PTEN PTPN14 RAB9B RAG1 REST RNF11 SAR1B SCD SLC30A5 SLC4A1 SLC6A6 SPINT3 TANGO2 TECPR1 THBS2 TJP1 TK1 TLR2 TOM1L2 TOR1B TRUB2 TSPAN1 TTF2 TTPAL TUBB2A UBE2D2 USP15 VPS52 YRDC ZBTB10 ZIC4 ZNF121 ZNF225
Column: 40104_2024_1008_MOESM4_ESM.xlsx-Common_element_EXCL_UF-EVS-Unnamed_4

Genes (152): ACTR2 ADD2 ADORA3 ALDH3B1 ANKFY1 ARNT ATG12 ATG14 BACE1 BTLA C21orf58 CALU CAV1 CCDC83 CD180 CDC42SE2 CDV3 CHRM1 CKMT1A CNNM2 CSNK1G3 CYP2C8 CYRIA CYSLTR2 DECR1 DEPDC1B DHX16 DKK1 DMPK DNAJC10 DOCK11 EFTUD2 EI24 EIF1AX EML4 ENPP2 ENTPD1 ERN1 FAM229B FAM9C FOXC1 FOXO1 FOXP1 FURIN FYRD1 G3BP2 GABRB1 GANAB GLP2R GNAT1 GOLGA8B GPHRB GPRC5A GSG1 HCFC2 HDDC2 HIC2 HIF1A HPRT1 IDH3A IL6 JAK1 KDELR1 KLF4 L2HGDH LBR LCOR LIN7C METRNL MIS18BP1 MPDU1 MPLKIP MRPL2 MSRB3 MYB MYBPC1 NACC2 NINJ1 NNT NPY4R NUMB NUS1 ODF2L OPRM1 ORC4 PCSK5 PHKA1 PIK3R1 PPIG PPP1R16B PPP2CA PPP2R5C PRR14L PSMB6 PTEN RAD21 RAD51 REL RIMS3 RNF168 RPAIN RPL27 RPS24 RPS6KB1 RPSA RPSA2 RS1 RSL1D1 RUNX1T1 SALL4 SAT1 SEMA6A SERBP1 SERPINB5 SH3GL2 SLAIN2 SLC28A1 SLCO3A1 SLX9 SMAD7 SMARCE1 SRSF1 SSU72 STK38 STX6 SYNRG TAF13 TBPL1 TCF19 TJP1 TK1 TLR4 TM7SF3 TMEM87A TNRC6B TRIQK TSC22D2 TTLL5 TWF1 UBE2B UBE2Q1 VEGFA VPS4A YAF2 ZBTB38 ZCCHC14 ZNF100 ZNF273 ZNF449 ZNF585B ZNF606 ZNF680
Column: 40104_2024_1008_MOESM4_ESM.xlsx-Common_element_EXCL_UF-EVS-Unnamed_8

Genes (133): ABCF2 ABL2 ACVR2B AMOT ARGLU1 ARIH1 ASH1L ATP13A3 ATXN1L AXIN2 B3GNT2 BABAM1 BAZ2A CAB39 CAPZA2 CCNE1 CCNT1 CDADC1 CDCA4 CDK1 CDK6 CDK8 CLIP1 COPS7A CPEB3 CREBRF CRKL CSNK1G2 CSNK2A1 DAPK1 DHX33 DICER1 DNAJA1 DST DUSP14 DYRK2 ELK4 EN2 FBXW7 FCF1 FGF2 FGFRL1 FOXJ3 FZD6 GCC1 GNG12 GNS GPCPD1 GRN GUCD1 HNRNPA2B1 IER3IP1 IGSF3 INSIG1 ITGA2 JOSD1 KIF23 LATS2 LRIF1 LUC7L MAP3K7 MCM7 MRPL12 MRPL51 MT1E MTFR1L MTMR3 N4BP1 NFIA NOL4L NOTCH2 NUCKS1 NUP50 OGT OTUD7B PAFAH1B2 PAG1 PAWR PDZD8 PER1 PHGDH PLAG1 PLEKHA1 PLEKHF2 PNISR POLD3 POLDIP2 PPIL1 PPP6C PPP6R3 PRKCE PTGR3 PURB RAB10 RAB1B RACGAP1 RAMAC RBBP6 RCC1 RRAGC SALL1 SETD1B SLC2A3 SLC30A7 SMARCA5 SNCG SNTB2 SNX8 SOWAHC SREK1 SUN2 TARBP2 TGFBR3 TM4SF1 TM9SF1 TMEM170A TRIAP1 TRIM35 TSLIG3A TUBA1B TUBB TULP4 UBR3 USP42 VCAN WDR6 YIPF6 YRDC YTHDC1 YWHAH ZBTB10 ZDHHC16 ZDHHC4
Column: 40104_2024_1008_MOESM4_ESM.xlsx-Common_element_EXCL_UF-EVS-Unnamed_9

Genes (1580): AARS1 ABCA3 ABCB1 ABCB4 ABHD14A-ACY1 ABHD17B ABHD6 ABL1 ABT1 ACADSB ACADVL ACAT1 ACBD5 ACSL3 ACSL4 ACTB ACTG1 ADAR ADCY6 ADD1 ADGRA3 ADGRB2 ADI1 ADIPOR1 ADISSP ADK AEBP2 AFDN AGFG1 AGPAT1 AGPAT3 AGPAT5 AGRN AHNAK AKAP10 AKAP11 AKAP13 AKT2 ALAS1 ALB ALDH2 ALDH4A1 ALDH6A1 ALDOA AMDHD2 ANAPC13 ANAPC2 ANGEL2 ANKH ANKRD11 ANKRD17 ANKRD23 ANKRD50 ANKRD52 ANKS1A ANKS6 AP1S1 AP1S2 AP2A2 AP2M1 AP3B1 AP3D1 APBB2 APLN APLP2 APOOL APP APPBP2 ARAP1 ARAP3 ARCN1 ARF6 ARFGEF2 ARHGAP17 ARHGAP21 ARHGAP32 ARHGAP4 ARHGAP45 ARHGDIA ARHGEF1 ARHGEF15 ARHGEF2 ARID1A ARID5B ARL1 ARL10 ARL2 ARL4C ARL5A ARL8A ARMC1 ARMC5 ARMC8 ARPP19 ARSB ARSJ ASGR1 ASPH ASPNAT ATF6 ATF7 ATF7IP ATG9A ATG9B ATL2 ATP13A2 ATP1B3 ATP2A2 ATP2B1 ATP5F1A ATP5F1B ATP5PO ATP6V0B ATP6V1G1 ATP8B2 ATRAID AUH AZIN1 BACC1 BACE2 BAZ2B BBX BCAM BCAP29 BCAR1 BCAT2 BCL2L13 BCLAF1 BECN1 BHLHE40 BIRC6 BLTP3B BMAL2 BMPR2 BOD1L1 BOLA3 BRAF BRD2 BSG BTBD1 BTBD2 BTBD3 BTBD7 BTG2 BTN3A1 BTRC BUB1 BZW2 C11orf58 C12orf57 C12orf76 C1QBP C2CD2 C2CD5 C5orf24 C6orf120 CA2 CAAP1 CACNA2D1 CAMTA2 CAP1 CAPN1 CAPN15 CAPNS1 CAPRIN1 CARM1 CASK CASP2 CBX4 CBX5 CC2D1B CCDC127 CCDC14 CCDC47 CCDC50 CCDC85C CCN1 CCN2 CCNA2 CCNB1 CCND1 CCNF CCNG1 CCNJ CCSER1 CCT4 CCT7 CCT8 CD200R1 CD276 CD2AP CD48 CD59 CD63 CD80 CDAN1 CDC14A CDC25A CDC27 CDC37 CDC42EP1 CDC42SE1 CDC50A CDCA7L CDIPT CDK12 CDK13 CDK16 CDK4 CDKN1A CDR2L CELF1 CELSR1 CENPO CEP164 CERS2 CFAP298 CFL1 CGGBP1 CHAC1 CHAMP1 CHD1 CHD2 CHD3 CHD4 CHD8 CHERP CHIC1 CHLSN CHMP1B CHMP3 CHN1 CHP1 CHPF2 CHRNA10 CHST14 CHSY1 CHUK CINP CISD2 CIZ1 CKAP5 CKB CLASP1 CLCN3 CLCN5 CLDN12 CLN3 CLOCK CLSTN1 CLTC CMIP CMPK1 CNDP2 CNIH4 CNKSR3 CNNM3 CNOT1 CNOT10 CNOT6 CNOT8 CNTN3 COG1 COG8 COL1A1 COL4A1 COLGALT1 COPA COPB1 COPG2 CORO7 COX5A CPAP CPSF7 CPT2 CRAMP1 CREBBP CRIM1 CRLS1 CRTAP CSDE1 CSE1L CSNK1A1 CTNNA1 CTNNB1 CTNNBIP1 CTNND1 CTSA CTTNBP2 CUL4A CUL4B CUL9 CYB561A3 CYB5D1 CYFIP1 CYP51A1 CYRIB CYTH2 DAG1 DCAF1 DCAF13 DCP1A DCTN2 DCUN1D1 DCXR DDB1 DDIT4 DDOST DDX17 DDX18 DDX21 DDX24 DDX3X DDX54 DDX56 DENND4A DENND4B DEPP1 DESI1 DHCR24 DHCR7 DHRS13 DHRS7 DHX9 DIAPH1 DIPK1B DLAT DLD DLG5 DLL1 DLL3 DMBT1 DMWD DNA2 DNAAF9 DNAH14 DNAJB4 DNAJC5 DNAJC9 DNHD1 DNM2 DOC2A DOCK6 DOLPP1 DPM3 DPP8 DPYSL2 DRAM2 DSC3 DSE DUS1L DUSP1 DUSP6 DYNC1H1 DYNC1LI2 DYNLL2 DYRK1B DYSF E2F1 E2F3 ECHS1 ECSCR EDC3 EDIL3 EEF1B2 EEF1D EEF2 EFNA1 EFNB2 EGLN2 EGR1 EHMT1 EIF2AK1 EIF2AK4 EIF2B2 EIF2S2 EIF3F EIF4G1 EIF4G2 EIF5 ELK3 ELP2 EMD EMP1 ENG ENHO ENO1 ENTPD4 ENTREP3 EP400 EPHA2 EPHA7 EPHX4 EPM2AIP1 EPS15 ERBIN ERF ERG28 ERLIN1 ESD ESM1 ESYT2 ETNK1 ETS2 ETV1 ETV6 EXD3 EXOC4 EXOSC6 EXT2 EXTL3 F12 F2R F2RL1 FAAH FADD FAM117B FAM120A FAM171A1 FAM181B FAM219A FAM43A FANCA FARSA FASN FASTK FASTKD4 FAT4 FBL FBRS FBXL16 FBXL19 FBXO10 FBXO21 FBXO3 FBXO46 FBXO5 FBXW2 FDFT1 FDXR FEM1A FEM1C FEN1 FERMT2 FGD4 FHIP2A FHL1 FITM1 FKBP1A FLNC FLOT1 FLOT2 FLT1 FMNL3 FNDC3B FNDC4 FNIP1 FOCAD FOXK1 FRK FRMD4A FRMD4B FRMPD3 FRY FRYL FSCN1 FUBP1 FYCO1 G3BP1 GABARAPL1 GADD45A GADD45GIP1 GALNT7 GAPVD1 GAREM2 GAS2L3 GATA2 GATC GATD3 GBF1 GCC2 GDE1 GDPGP1 GEMIN5 GEMIN8 GET4 GFOD2 GGA2 GGA3 GIGYF1 GIT1 GJA1 GLCE GLE1 GLI2 GLMP GLS GLTP GLUL GLYR1 GNA11 GNAO1 GNL3 GOLT1B GOPC GORASP2 GPAM GPATCH8 GPC1 GPI GPRIN3 GPSM1 GRAMD2B GRHPR GRSF1 GSK3B GSN GSTCD GTF2H4 GTPBP2 GTSE1 GUSB H1-4 H2AC20 H2AC25 H2AZ2 H2BC11 H2BC13 H2BC15 H2BC17 H2BC3 H2BC5 H2BC9 H3C12 H3C8 H4C6 HACD3 HACE1 HADHA HAPSTR1 HCCS HCN3 HDGFL3 HECTD1 HECTD4 HELZ HERC1 HERC3 HERPUD1 HEY1 HHIP HIKESHI HIPK1 HIPK2 HIRA HJURP HK1 HLTF HMGA1 HMGA2 HMGCS1 HNRNPA0 HNRNPDL HNRNPH3 HNRNPR HNRNPU HNRNPUL2 HOXA13 HOXA7 HOXD10 HOXD13 HPS3 HSD17B12 HSP90AA1 HSP90AB1 HSPA1B HSPA5 HSPH1 HTRA1 HUWE1 HYAL2 HYCC1 ICE1 ICMT IDH1 IER3 IER5L IFNGR2 IFNLR1 IFRD2 IGF1R IGF2 IGF2R IGFBP2 IGFBP4 IL24 IL6ST ILF3 IMMT IMP3 INCENP INF2 INPP4A INPP5E INPPL1 INTS15 IP6K1 IPO13 IPO5 IPO7 IPO8 IQGAP1 IRAK1 IRAK1BP1 IRF2BP2 IRF4 IRS4 IRX3 IST1 ISY1 ISYNA1 ITGA6 ITM2C ITPR3 JADE1 JAKMIP2 JKAMP JOSD2 JUN KAT6A KAT6B KATNAL1 KAZN KBTBD2 KCNC4 KCNG3 KCNN4 KCTD10 KCTD12 KCTD15 KCTD20 KCTD7 KDM2A KDM5A KDM5C KDM6A KHNYN KHSRP KIF18B KIF21A KIF5B KIF5C KIFC3 KLF5 KLF6 KLF7 KLHL1 KLHL15 KLHL18 KLHL27 KLHL28 KLHL36 KLHL9 KMT2A KMT2D KPNA1 KPNA4 KPNA6 KRT18 KTN1 LAMC1 LAPTM4A LARP1 LARP4 LATS1 LDOC1 LETM1 LIMD2 LITAF LMO4 LMTK2 LOXL2 LRATD2 LRIG1 LRP10 LRP11 LRP5 LRPPRC LRRC41 LRRC4B LRRC58 LRRC59 LRRC61 LRRC8A LRSAM1 LSM11 LTBP3 LTBR LTN1 LY6H LYPLA2 MAF1 MAFG MAGED1 MAGI2 MAP1B MAP1S MAP3K11 MAP3K12 MAP3K21 MAP3K3 MAP3K4 MAP4 MAPK14 MAPK3 MAPK6 MAPK8 MAPK9 MAPKAPK3 MAPKBP1 MAPRE1 MAPRE3 MARCHF4 MARCKS MARCKSL1 MAT2A MAT2B MATCAP2 MBD3 MBD6 MBNL1 MBOAT2 MBP MCMBP MCRS1 MDFI MDH1 MDH2 MDM2 MED11 MED12 MED13 MED20 MED24 MEF2D MEPCE MESD METAP2 METTL25B MFN2 MFNG MGAT1 MGAT2 MGP MGST1 MIB1 MICB MIDN MIGA1 MIGA2 MKKS MLEC MLLT6 MLXIP MMD MMP14 MMP9 MMRN1 MOAP1 MOB2 MOGS MORF4L2 MOV10 MPRIP MPST MPZL3 MRC2 MREG MRI1 MRM1 MRPL17 MRPL20 MRPL4 MRPL48 MRPS23 MRTFB MSI2 MSL1 MT-CYB MTCH1 MTCL2 MTDH MTHFD2 MTHFR MTMR10 MTMR4 MTNAP1 MTRR MYADM MYBL1 MYC MYCBP2 MYD88 MYH9 MYL12A MYO10 MYO18B MYO1C MYO1D MYOF NAA25 NAA38 NAA50 NAA60 NAB1 NACA NACC1 NADK NANP NAPA NAPG NATD1 NBR1 NCK1 NCKAP1 NCKIPSD NCOA6 NDC1 NDEL1 NDST1 NDUFAF3 NDUFS2 NDUFS8 NDUFV1 NECTIN1 NECTIN3 NEDD1 NEFL NELFA NEMF NFATC3 NFE2L3 NFIX NFKB1 NFKBIL1 NHLRC3 NICOL1 NID1 NIN NIPBL NISCH NLGN2 NLN NLRP1 NME6 NOL7 NONO NOP9 NOS3 NPC2 NPDC1 NPEPPS NPLOC4 NPM1 NPPC NPTX2 NQO1 NR2F6 NR3C2 NR4A1 NR6A1 NRBP1 NRIP1 NRP1 NRP2 NSD1 NSF NSMAF NSMF NSUN4 NTN1 NTN4 NUAK1 NUCLEOLIN NUDCD1 NUFIP2 NUP188 NUP210 NUP214 NUP42 NUP58 NUP98 OAS3 ODC1 OGFOD1 OGFR OLFM3 ONECUT2 ORAI1 ORAI2 ORC6 OS9 OTUB1 OTUD4 OXA1L PABPN1 PACS1 PAK2 PALM PALM2AKAP2 PAM PAXX PBDC1 PCBD1 PCBP1 PCDH9 PCGF2 PCGF5 PCNX3 PCSK6 PCSK7 PDCD10 PDCD11 PDE4D PDE4DIP PDGFA PDIA6 PDIK1L PDRG1 PEA15 PEAK1 PEG10 PERP PFN1 PGAM5 PGAP6 PGBD1 PGD PGLYRP2 PGRMC1 PGRMC2 PHACTR4 PHC3 PHF12 PHF19 PHF20 PHF3 PHIP PHLDA3 PI4KB PICALM PIDD1 PIGS PIK3CG PIK3R2 PIKFYVE PILRB PINK1 PIP4K2B PKD1 PKDCC PKN1 PLA2G15 PLAGL1 PLAGL2 PLAUR PLEC PLEKHM2 PLK1 PLK3 PLOD1 PLOD3 PLPBP PLPP3 PLS3 PLSCR4 PLXNA1 PLXNA2 PLXNA4 PLXNB2 PM20D2 PML PMPCA PNPLA2 PNPLA3 POLD1 POLG POLL POLR1B POLR2D POM121C POMK POMT2 POU2F1 PPFIBP1 PPHLN1 PPIL4 PPM1F PPP1CB PPP1CC PPP1R12A PPP1R12C PPP1R14C PPP1R18 PPP1R9A PPP2R2D PPP2R5A PPP2R5D PPP3CB PPP4C PPP6R1 PPP6R2 PPTC7 PRDM13 PRDM4 PRDX4 PRKAA1 PRKAB2 PRKACA PRKAR1A PRKAR2A PRKAR2B PRKCA PRKCSH PRKD3 PROSER1 PRPF31 PRPF40A PRPF8 PRPS2 PRR3 PRRC1 PRRC2B PRRT2 PRSS36 PRXL2A PSAT1 PSMC4 PSMD2 PSMD3 PTAR1 PTBP3 PTGDR PTGFRN PTP4A2 PTPN18 PTPRB PTPRF PTPRK PUF60 PUM1 PURA PVR QKI QPCT RAB11B RAB11FIP2 RAB11FIP3 RAB11FIP5 RAB15 RAB1A RAB3B RAB3GAP2 RAB4A RAB7A RABL6 RAD51B RAD51C RAI1 RAI14 RALGPS2 RANGAP1 RAP2C RAPGEF3 RARS1 RASIP1 RASSF8 RAVER1 RAVER2 RB1CC1 RBBP7 RBFOX2 RBL1 RBL2 RBM12 RBM12B RBM14 RBM15B RBM23 RBM28 RBM39 RBM4 RBPMS2 RBSN RC3H1 RC3H2 RCAN1 RDH10 RECK REG3G REPIN1 REST REV3L REXO2 RFC3 RGS4 RGS5 RHBDD3 RHOBTB1 RIF1 RIN2 RIOK3 RNF103 RNF123 RNF152 RNF19A RNF19B RNF20 RNF213 RNF217 RNF24 RNF31 RNF38 RNF8 RNPEP RNPEPL1 ROBO1 RORA RPA1 RPA2 RPAP1 RPL35 RPL36 RPL4 RPL5 RPP14 RPS14 RPS18 RPS25 RPS3 RPS5 RPS6KA3 RRP12 RSBN1 RSU1 RTCB RTL6 RTL8B RTL8C RTN3 RUSF1 RWDD1 RXYLT1 S1PR1 SACM1L SAE1 SAMD4A SAR1B SARM1 SARS2 SART1 SAV1 SBDS SBNO1 SCAF4 SCAMP2 SCAMP3 SCAP SCARB1 SCG2 SCOC SCRIB SDCBP SEC13 SEC14L1 SEC22C SEC23A SEC24B SEC24C SEC24D SEC31A SEC61A1 SECISBP2L SEMA6B SEPHS2 SEPTIN9 SERPINE1 SERTAD3 SETD1A SF1 SF3A2 SF3B3 SFPQ SFT2D3 SFXN5 SGMS2 SGO1 SGPP2 SGSM3 SH2B3 SH2D3C SH3BGRL2 SH3BP4 SH3BP5 SH3GLB1 SH3PXD2A SH3TC1 SHCBP1 SHISA4 SHISA5 SIGMAR1 SIK1 SIK3 SIL1 SINHCAF SIPA1L1 SIX4 SKI SLC16A13 SLC16A3 SLC18A2 SLC19A1 SLC19A2 SLC1A5 SLC20A2 SLC22A31 SLC25A10 SLC25A22 SLC25A24 SLC25A36 SLC25A38 SLC29A2 SLC29A3 SLC33A2 SLC35A4 SLC35B2 SLC35D4 SLC35G1 SLC38A1 SLC39A1 SLC39A4 SLC39A6 SLC41A2 SLC52A2 SLC5A3 SLC61A1 SLC6A8 SLC71A1 SLC71A2 SLC7A1 SLC7A6 SLC9A1 SLIT2 SMARCC2 SMG1 SMIM13 SMPD1 SMURF2 SNAPC5 SNRK SNRNP200 SNRPB SNX12 SNX5 SNX6 SOBP SOCS7 SON SORL1 SOX11 SP1 SPAG9 SPATA13 SPATA33 SPATS2 SPCS3 SPDL1 SPEN SPINT2 SPOP SPPL3 SPRTN SPRY1 SPRY2 SPRY4 SPTAN1 SPTBN1 SPTBN4 SPTBN5 SPTY2D1 SQLE SRCAP SRM SRPX SRRM2 SRSF2 SRSF3 SSRP1 ST3GAL6 ST6GAL1 ST6GALNAC4 STAM STARD8 STAT2 STAU2 STOM STRIP1 STT3A SUFU SUGT1 SULF2 SUPT5H SUZ12 SVIP SYNGAP1 SYPL1 SYVN1 TAB2 TACC1 TACC3 TAF6 TAGLN2 TAOK2 TAPBP TARDBP TBC1D13 TBC1D25 TBC1D8 TBCC TBCEL TBKBP1 TBL1XR1 TCFL5 TCIRG1 TCP1 TEF TENT2 TEPSIN TEX261 TFAP2A TFRC TGFB1 TGFB1I1 TGFBR2 TGIF2 THEM6 THOP1 THRA THRB TICRR TIE1 TIMM13 TIMM22 TIMP2 TINAGL1 TIPARP TLE2 TLE3 TLE4 TLK1 TLN1 TLNRD1 TM7SF2 TM9SF2 TMBIM1 TMBIM6 TMCC1 TMED4 TMEM101 TMEM109 TMEM11 TMEM115 TMEM121 TMEM123 TMEM126A TMEM134 TMEM145 TMEM167B TMEM183A TMEM184B TMEM250 TMEM259 TMEM39B TMEM41A TMEM43 TMEM44 TMEM9B TMTC3 TMX2 TNFAIP1 TNFRSF10B TNFRSF10D TNFRSF11A TNFRSF12A TNFRSF14 TNFRSF1B TNFRSF21 TNIP2 TNK2 TNPO2 TNPO3 TNRC18 TNRC6C TNS3 TOB2 TOGARAM2 TOMM34 TOP2B TOP3A TOR4A TOX4 TP53 TP53I11 TPD52 TRABD TRAF3 TRAF5 TRAK1 TRAP1 TRAPPC1 TRIM11 TRIM44 TRIM7 TRIM71 TRIM8 TRIP12 TRPC4AP TRPM7 TRRAP TSC22D3 TSHZ1 TSPAN14 TSPAN3 TST TTC19 TTC31 TTLL12 TTLL3 TTYH3 TUBA1A TUBA1C TUBGCP3 TUBGCP4 TUSC3 TXLNA TXNRD3 TYW2 U2AF2 UBAC1 UBAP1 UBE2C UBE2D3 UBE2J1 UBE2K UBE2M UBE2T UBE4A UBN1 UBN2 UBOX5 UBQLN2 UBR4 UBTD1 UBXN11 UBXN7 UCKL1 UHMK1 UNG UPF2 URB2 UROD USP11 USP14 USP25 USP34 UTP15 UTP18 VCP VGLL4 VMA12 VMA21 VMP1 VPS13D VPS26C VPS33B VPS51 VPS53 VPS72 VRK3 VTA1 WASF2 WASHC5 WBP1 WDFY4 WDHD1 WDR43 WDR54 WDR89 WEE1 WLS XPO1 XPO7 XRCC3 XRN1 XRN2 XYLT2 YEATS2 YIPF5 YKT6 YLPM1 YTHDF2 YWHAB ZBED1 ZBED4 ZBED5 ZBTB17 ZBTB20 ZBTB22 ZBTB3 ZBTB34 ZBTB37 ZBTB39 ZBTB45 ZBTB47 ZBTB8A ZC3H11A ZC3H7B ZC3HAV1L ZCCHC2 ZCCHC3 ZDHHC12 ZDHHC24 ZDHHC8 ZFAND6 ZFHX3 ZFHX4 ZFP36 ZFP36L1 ZFP36L2 ZFPM2 ZHX1 ZIC5 ZMAT3 ZMYM3 ZNF146 ZNF182 ZNF217 ZNF25 ZNF277 ZNF284 ZNF326 ZNF362 ZNF367 ZNF428 ZNF503 ZNF510 ZNF512B ZNF521 ZNF566 ZNF580 ZNF587 ZNF592 ZNF599 ZNF618 ZNF621 ZNF629 ZNF638 ZNF687 ZNF697 ZNF703 ZNF710 ZNF711 ZNF780B ZNF85 ZNRF2 ZRANB1 ZSWIM8 ZSWIM9 ZYG11B ZYX
Column: 40104_2024_1008_MOESM4_ESM.xlsx-Common_element_EXCL_UF-EVS-Unnamed_10

Genes (68): ABHD14A-ACY1 ACER2 ACY1 ANKRD36 AQP5 ASH1L ATXN1L BRWD1 CASTOR2 CCL22 CCND1 CD59 CPE CRAMP1 CTSB CWC25 DDAH1 EFHD2 EXOSC2 FOXK2 FOXO1 FOXQ1 GABRB1 GID4 GINM1 GPC3 GPR156 HOXA5 HOXA9 IGF1R IGF2R KDM5A MALT1 MAP3K3 MBD4 MIGA1 MIPOL1 NOTCH2 NPTX1 NUP43 NUP50 PAK4 PFN1 PITPNM3 PODXL PPP1R11 PPP1R12A RECK RPL7L1 RPS23 SERPINH1 SESN2 SIN3B SPIN4 STOML3 SYNGR2 SYNM TMEM170B TNFRSF10A TNRC6A TRAPPC3L TSKU TUBD1 UBE2D4 USP5 WDR33 ZFAND1 ZNF185
Column: 40104_2024_1008_MOESM4_ESM.xlsx-Common_element_EXCL_UF-EVS-Unnamed_12

Genes (7): EIF4EBP2 EVI5 MORF4L1 SLC25A25 SPPL2A STK17B TRIM71
Column: 40104_2024_1008_MOESM4_ESM.xlsx-Common_element_EXCL_UF-EVS-Unnamed_13

Genes (270): AASS ACAA2 ADAMTS1 ADGRL1 AEN AKT1 AKT2 ALDH1A3 ANKLE2 ANKRD27 ANKRD40 ANKRD52 AP4E1 ASPA ASXL2 ATP5MC3 ATP6V1D ATP6V1H BCL2 BCL9 BRD2 BSDC1 C19orf12 CALML4 CAMTA1 CBX6 CCDC78 CCND2 CCNL2 CD48 CDC25A CDC42SE2 CDK5R1 CDKN1B CDON CELF1 CENPB CEP20 CERS2 CFL1 CHSY1 CLOCK CLUH COL4A2 CPSF6 CREB3L2 CRK CSF1 CSNK1E CSTB CTPS1 CUBN DCDC2B DCUN1D3 DDHD1 DDOST DDX24 DDX3X DIPK1A DMRTA2 DPH5 DSP DYNC1H1 EEF2 EGR1 EIF2AK3 ELMOD2 EME2 ERF FAF2 FAM120A FAM174C FASN FJX1 FLII FLNA FRS2 GAN GET1 GIGYF1 GLUD2 GNS GOLGB1 GOT1 GRIA3 GSG1 GTF3C3 GTPBP2 H1-2 H1-4 H2AX H2BC12 H3C7 HACD2 HLA-DMA HMGB3 HNRNPDL HNRNPH1 HP1BP3 IDS IFNAR1 IGF2BP1 IKBKB IL21R IRS4 ITM2B KHDC4 KHSRP KIF3B KIF4B LAMTOR1 LANCL1 LAPTM4B LARP1 LDLR LENG8 LEPR LMNB2 LRP10 LSP1 MAP3K21 MAP3K7 MAST4 MATR3 MBNL1 MDM2 MED25 MEGF8 MLEC MOAP1 MOGS MORF4L2 MSL1 MSL2 MSMO1 MYLIP MYO5B NAB1 NCKAP1 NCKIPSD NFE2L1 NFIA NLN NME4 NOL4 NSD1 NUCLEOLIN NXF1 OGA PABPC4L PANK3 PARP1 PBRM1 PCM1 PHF10 PHF14 PHLDB1 PIGC PIP4K2A PKN2 PLS3 PNMA1 PNMA8A POLE PPM1F PPP1R37 PPP1R9B PPP2R1B PRELID1 PRUNE2 PSMB2 PSMC2 PSMC3 PTPN22 PTPN6 PUM2 QPRT RAB12 RAB14 RAB19 RAB3C RAB7A RAD23B RAI1 RAP2B RAP2C RAPH1 RASSF4 RBM14 REXO1 RHOB RIMKLB RLF RNF111 RPAP1 RPAP3 RPL29 RPL36 RPL37A RPL6 RPLP1 RPS25 RPS4X RPS8 RTL10 RUFY3 SELPLG SERPINA1 SFMBT2 SGPL1 SGSM3 SH2B1 SH3BP1 SH3GLB1 SLC30A6 SLC6A8 SMAP1 SMC1A SMG1 SNPH SPEN SPIN1 SPSB1 SRCAP SSTR2 STK40 STMN2 SVIL TACC1 TBL1XR1 TBP TENM4 TK2 TLN1 TMBIM6 TNFAIP1 TNRC6C TRAK1 TRAPPC9 TRIO TRIP12 TSPYL1 TTYH3 UBIAD1 UBP1 UCK2 UNC13C UPF3A UTP20 UTP6 VASH1 VPS13D VPS72 WDR3 XRCC5 XRCC6 ZBED6 ZBTB33 ZC3H12C ZCCHC24 ZCCHC3 ZIC2 ZMIZ1 ZNF280D ZNF316 ZNF318 ZNF337 ZNF417 ZNF652 ZYX
Column: 40104_2024_1008_MOESM4_ESM.xlsx-Common_element_EXCL_UF-EVS-Unnamed_14

Genes (17): ACBD5 ANKRD40 AOC3 AP1S3 ARF1 C17orf58 CDKAL1 CYBB MAPK1IP1L NRXN3 OGFRL1 PDP2 PGAM5 PGM3 PPDPF SH3TC2 ZNF786
Column: 40104_2024_1008_MOESM4_ESM.xlsx-Common_element_EXCL_UF-EVS-Unnamed_16

Genes (394): A2M ABHD17C ACADM ACSL5 ADAMTS4 ADD1 ADO ADORA2B AFF1 AGTRAP AJUBA AKR7A2 ALDH4A1 ALDH9A1 ALG14 ANKFY1 ANKRD40 ANP32E AP3D1 AP3S2 ARF6 ARHGAP5 ARL10 ARL5B ARPIN-AP3S2 ATP5F1A ATP6V1C1 ATP8A1 AZGP1 BAG2 BCL11B BCL2L15 BLOC1S2 BOC BPGM BPIFB3 BRCA2 BYSL C17orf75 C19orf47 C2orf72 C6orf120 CASC3 CASP3 CASQ2 CCDC59 CCDC6 CCL17 CCNK CCR4 CD300A CDH5 CDH6 CDK19 CDKN1B CDY2B CERK CETN1 CHEK2 CISD1 CLCA4 CLDN5 CLPP CMTM6 CNNM2 CNNM4 COASY COX18 CPEB3 CPEB4 CSRP2 CTSB CTSZ CYP20A1 CYP2C9 CYRIB DACT2 DARS1 DAZAP2 DBI DBR1 DCAF12 DCLRE1C DCPH1 DCX DDAH1 DDI2 DDX18 DNAJB8 DNAJC27 DNAJC8 DVL1 DYNC2LI1 DYRK3 E2F3 EFEMP2 EGFR EIF5A2 ELL2 EMC3 EPB41L1 EPHB1 EPHB2 ETF1 EYA4 FADD FAM89A FAM9B FBLN5 FBXO6 FKBP10 FOXN2 FOXP4 FRA10AC1 FXYD2 FYN FZD9 G6PC3 GAS7 GBA1 GCC2 GCNT2 GDNF GFPT2 GLRX GNAQ GNB5 GOLM1 GPAM GPATCH11 GPR83 GRM5 H3-3B H3-5 HACD3 HAL HEY2 HINT1 HIP1R HLA-DRA HMGA1 HMOX1 HOXB3 HSP90B1 HSPB8 HTRA4 IGF2R IHO1 ILK IMP4 INA INO80D INTS2 INTS8 IRS1 ISL1 ITCH ITPR1 ITPRID2 ITSN2 JAK1 JMY KAT7 KBTBD11 KCNJ6 KCTD14 KDM3B KIAA1191 KIF5B KIN KLF5 KMT2A KMT2C KMT5B KNG1 KREMEN1 KRTAP13-2 LARP1 LBR LILRB5 LIN28A LIN54 LITAF LOXL2 LRATD2 LRRC40 LSM1 MAP2K1 MAPK14 MAPK6 MAPKAPK5 MARCKSL1 MBL2 MCTP1 METTL25 METTL8 MID2 MIER3 MKLN1 MMS22L MOB1B MOB3A MOB3B MPP2 MPRIP MRPL44 MRPS14 MRPS27 MUC13 MYO1F MYO9A MYPN NAA50 NANOG NBEA NCAPD2 NCK2 NDST1 NDUFC2-KCTD14 NECTIN4 NEK2 NEMP1 NEURL1B NLGN1 NLN NOP2 NOP53 NR1D2 NR2F2 NTRK2 NTRK3 NUS1 NXT1 OR7D2 PAGR1 PARP1 PDE3A PDE3B PDIA5 PDK1 PDPK1 PDS5A PDZRN4 PHF14 PI4K2A PIK3C2B PKD1 PLA2G5 PLAAT5 PLAGL2 PNKD POLR1B POP4 POPDC2 POU5F1 PPIF PPP1R14C PRKAA1 PROX2 PRR11 PRRG4 PRXL2B PSPC1 PTCHD1 PTCHD3 PTEN PTGS2 QNG1 R3HDM2 RAB21 RAB22A RAB8B RAP1B RASSF6 RBBP4 RBM24 RELN RET RFX3 RGPD4 RGS14 RGS6 RILPL1 RMND5A RND1 RNF144B RNF152 RNF182 ROPN1L RPL21 RUNX1 S1PR2 SDE2 SERPING1 SERTAD2 SERTAD4 SETD3 SETD7 SFXN2 SFXN4 SGPL1 SGPP1 SH3BGRL SH3D19 SH3RF1 SHOC2 SLC17A4 SLC1A4 SLC22A14 SLC26A2 SLC35F4 SLC39A11 SLC46A3 SLC5A3 SLC6A17 SLC71A2 SLC7A11 SMAD2 SMCHD1 SNRK SNRNP27 SNX11 SOS1 SOX11 SPINDOC SREBF1 SREBF2 SSR1 STAG1 STARD7 STK3 STK35 SUMF1 TAGLN TAGLN2 TBC1D2B TCIM TGOLN2 TIGD2 TIMM10 TLNRD1 TM4SF1 TMEM120B TMEM167A TMEM170B TMEM192 TMEM68 TMEM91 TMTC3 TNFSF15 TNNI1 TNPO1 TOMM40L TOPBP1 TOR2A TP53INP1 TP53INP2 TPPP TRARG1 TRIM36 TRMT112 TSEN54 TSPAN13 TSPAN6 TUBB4B TUSC3 UBE2N UNC13C USP25 VEGFC VPS13C VPS13D WDCP WDR55 WDR81 WNT3A WRN XRCC6 YIPF5 YPEL1 YWHAB YWHAZ ZBTB20 ZNF148 ZNF236 ZNF329 ZNF394 ZNF490 ZNF552 ZNF562 ZNF573 ZNF614 ZNF652 ZYG11B
Column: 40104_2024_1008_MOESM4_ESM.xlsx-Common_element_EXCL_UF-EVS-Unnamed_20

Paper: PMC10993494 (part 8 of 10)
